Paper: PMC12494647 (part 5 of 8)
Source: Rummagene, which extracts columns of genes from supplementary tables. Genes are given as human symbols even where the study used another organism, and not in the table's order.

Column: 10519_2025_10233_MOESM1_ESM.xlsx-S12_stillbirth-Unnamed_1
Genes (1710): XXYLT1 ISG15 ADM2 DNAJB11 FCN1 ARRB1 TES PRKCSH KIAA1549L SCARF1 FABP1 FAM171B PLOD2 B3GNT8 PIP4K2A B3GLCT ASL SF3B4 EFS ADA2 VNN2 GSS IGDCC4 LILRA2 CCN5 MATN2 DCTD FCRL3 CEACAM8 MASP1 PPID INHBA ASPH GMPR2 GGPS1 UBE2F EFNB2 F7 ALCAM KL MANEA CPN2 SIGLEC7 GLIPR1 LRP12 DNAJB14 PDGFRL ART3 CA1 ASAH2 ACAA1 IGFBP7 IL5RA STAT3 RPIA MMP8 UBE2N NT5C3A OAS1 ATOX1 ENO2 ADAM22 A2M PXDN STX1A NTRK3 EHBP1 SCG3 NOTUM NPW APOA4 TNC EPHB1 OLFM3 GZMA ACP5 OBP2B IRF2 MYORG PARK7 PNKP CMBL NT5C NAAA ABHD10 DDOST PGP CCDC80 S100A9 SARS2 CYB5A COL10A1 MANSC1 FHIT APOF TNFAIP6 RRAS2 TIGIT UBE2C CCL8 PTPN9 MAPK13 CPB1 FCN2 UROS UBXN2B APLP2 KLC1 AGRN F5 S100A6 ARG1 IGLON5 CPLX2 BPGM AKR1D1 GC MAPK12 MGP EGFR LYPD3 GXYLT1 BRSK2 NRP1 IL33R PTEN FABP4 S100A4 DBNL RPS6KA1 TPST1 FASN AIF1L BDH2 TG COL1A1 ACAT2 LRRC4C MGAT4C SAA1 CREG1 ALPG WFDC5 CR2 PDIA5 C1QTNF5 MMP2 SMOC2 SIGLEC5 TEK RARRES1 ITPA TMEM106B MYBPC1 IL16 SV2A MGAT4B GZMB PC FGG WFDC1 CRADD LYN SERPINB8 PRPSAP2 CFH CLEC12A VSIR CREB3L4 HBZ PCSK2 COL9A1 EPHA2 CCL3L1 SPATA20 VASN TPST2 MUC16 SCO2 TNFSF12 ANTXR2 GSTM4 ESAM RGMB DCXR HAVCR1 SEPTIN11 CLPS RAD23B BPHL LILRB3 FBLN5 GNPTG IL12B DTYMK FGF23 B3GALT6 NAP1L4 NQO2 PSG5 SERPINA5 IL6ST CTSF PLAAT2 GBP2 IL2RB GDI2 XPNPEP1 LIPN CYRIB CBLN1 MRC1 APOBEC3G ANGPTL3 PLEK GPC5 DPEP2 APOA5 DHX58 CDHR5 S100A16 SPON2 ST13 FLT4 NT5M PRDX3 LILRB1 PARVA LGR4 DPY30 TNFRSF1A ESM1 KIR2DL3 MIF ARL4D ST8SIA6 TCN1 CLEC4G NTM PATE4 NRP2 GPC1 C3 LRRTM4 SERPINB5 VOPP1 MAD1L1 PSG3 KLK14 PCYOX1 LCN1 CD55 PMM1 TMEM132A SNX8 PRDX6 ST3GAL6 POFUT3 MIA CRNN AKR1C3 CAT LY75 SELENOW NPL IL17B GRAP2 LRIG1 HSPA13 ADGRE2 TPSB2 REG3A TNFRSF11B AOC1 LHB DEF6 CAMK2D INHBB SERPINA1 ADAMTS5 RAB2A SECTM1 IL1R1 FSTL3 SRI SNAP29 PGM2 EPO CCM2 TLR1 RTN4IP1 CTSB POSTN OSMR TPP1 TXNDC5 COLEC10 BPIFB1 ARHGEF25 JUND EDAR CFHR1 DTD1 CHRDL2 MANSC4 GRPEL1 PLXNC1 ESS2 PARP1 ENPP7 SOSTDC1 KYNU RRBP1 FKBP7 FGL2 WIF1 WFIKKN2 COMT WFDC2 DECR1 MCF2L SPON1 GKN2 MGAT1 EFNA5 GSN MPPED2 EBI3 DNAJC27 QSOX2 PDGFRA CD86 ENDOU ROR1 CXCL12 NPPA CDCP1 IMPA1 B3GNT2 TSG101 PTPRS LUM CA13 MINPP1 IL11RA SOD3 HAVCR2 TLR3 ERLEC1 FIS1 VEGFA RRM1 UAP1 FETUB BIN1 BOLA3 A4GALT CRTAM ARB2A THG1L EDIL3 CXCL9 DARS2 AGFG1 ALDH2 TIMP4 KDR APOC1 CCN4 CST5 DNAJA4 CCL15 ENO3 ADH6 FUT8 H1-10 CRYBB1 S100A14 FCRL1 MTRF1L FBP1 FCN3 SUB1 ARSK LEFTY2 ARHGAP25 HGFAC GAPDH GUSB FCER2 TNFRSF21 FCMR CNTNAP2 IL10RB PMVK PAM F2 ATRN SH3GLB2 A2ML1 GP6 KLK12 HSPB1 LRRTM2 ADH4 VWC2 IL1RAP SAA2 NUDT9 RIDA C1orf198 SLITRK1 MXRA7 IL17RA ACAN CCL11 RABEPK CD14 NAPG PTPRJ SCGB3A1 MBL2 CHL1 SEMA4D PNP NME2 LRP8 PBRM1 GRHPR BPNT1 CPB2 PF4 SCGN SCARF2 EPHB4 MAP2K1 BOC ELANE TLL1 AKR1C4 PSAT1 CTSV SEMA6A SCARA5 POMGNT2 RBP4 GLIPR2 NMRAL1 GLRX SEMA6B CTSS MUSK CYTL1 NDE1 HDGF ALKBH3 PPA1 C1QTNF3 IGSF8 ARFIP1 NTNG1 STX8 SERPINA4 IGSF3 CD160 FCGR3B CARD9 EMILIN3 IGFBP3 SOST CILP2 ATP1B2 SPOCK3 TNFSF13B COL6A1 PRSS2 PGLYRP1 CCNH TNFSF8 HK2 CBR3 MX1 PYGL OAF KLRB1 COL6A3 LDHB TAGLN PTGR3 AMIGO2 CADM1 DAPP1 GFRA1 ACOT13 GUK1 NID1 FAH NTRK2 CTSH SIRPB1 COL6A2 TF PEBP1 CX3CL1 APMAP ERAP1 SIRPA ACE PROC CARHSP1 NT5E CEL CCL19 POR PTN SAT2 PDCD1LG2 CD36 PCDH10 FKBP2 CD109 UXS1 IL36R FSTL1 LILRB2 SPARCL1 MAN2B2 C9 SERPINF1 ADH1C GNPNAT1 SULT1C2 PLA2G7 IGFBP6 MDH1 CRELD1 COMP CPM ITIH3 DSG2 HINT1 MMP1 HEXIM2 HAPLN4 DOK2 DKKL1 SRGN PLXNA1 IL27RA C5 PRXL2A PTPRU CPOX GATM B4GALT7 DCLK1 PMEL SH3BP2 CCL23 HOMER2 LEAP2 CPA4 IDI2 CPNE1 WWOX CD33 CEMIP2 GPX7 KLKB1 LDHC PDE5A GNRH2 PTGR1 MARK3 BPIFA2 GIP TBCE RTN4R PLXNA4 POLI PLEKHA1 SERPINF2 NDST1 CNDP1 SNUPN ARF4 LGALS4 HADH ACBD6 SMAP1 CRHBP ICAM1 GNMT ELMO1 CHST11 LAG3 MTPAP FCGR2A RNASET2 SEMA3C NPTXR XCL2 POLM ITIH1 TXNDC12 PRG3 MGAT2 CD72 SEMA4A CROT MMP16 CLSTN2 HEXIM1 PF4V1 MPO DARS1 PIP POFUT1 HTN3 GNPDA1 GLUL KLB LMAN2L USP15 MPST GALNT13 REG1B ERO1B IL20RA CST2 SELL GABARAPL2 FAM234B NLGN2 FOLR3 DSCAM P4HB KRT1 CST4 HSD17B7 CCL22 PLCG2 SEMA3G RAB2B CTRB1 SEC22A CD5L CRTAC1 AGAP2 NCAN JAG1 FOLR2 RAD51D MESD CHGA DLD GORAB NPNT HSF1 TAX1BP3 C1QTNF9 ANGPT2 ESD HSPG2 GFER REG1A GGH KIRREL2 CRIPTO CKMT1A HSD17B14 MSR1 FCRL4 DNAJB1 CSGALNACT2 OLFML3 IRAK4 MTFR1 TREM1 HS6ST1 CASP3 LYZ CSF1R ENPEP DEFB1 CNTN5 STARD5 TPI1 SPOCK2 SYT11 GRAP PAICS FGFBP3 ACAP2 TINAGL1 NNMT IL1R2 FAM151A GALNT3 BTC ADH5 GREM2 MMP12 BID PXYLP1 NBL1 ECHS1 PRTN3 IL18RAP VAT1 CHGB C4BPA ADGRF5 RNASE4 FGFR3 SLAMF6 GLTPD2 PGLYRP2 TGM3 PPP1R14A KLK13 GSTO1 PLCG1 FGFBP1 NEGR1 CRABP2 SMPDL3A HIBCH GPNMB CRYZ STC1 COLEC12 INSR C1R MANF TFF1 REXO2 ADGRG1 ANXA1 SNX1 LACRT TMEFF1 CRYGD SUMO3 HRG GCKR PDGFC VPS26A CCL28 UNC5D PGM1 KNG1 SORCS1 FBLN1 GDF7 TWSG1 TNFRSF6B ANGPT1 OPCML CCL5 NID2 DLK1 REG3G APP CBR1 FAIM MET HGF ARSB CHCHD10 DLK2 GLO1 DAPK2 PTK7 BPI NFU1 SERPINA12 BCAN TREML1 MAPRE2 CERT1 ADAM23 TMEM9 SPP1 IGFALS PPIC LYPLAL1 HEXB NMRK1 LAP3 CALB2 FGF2 KCNAB2 GP5 BDNF METTL24 ENTPD5 NISCH RSPO3 MAPK3 PRSS57 CXCL6 IFI16 SEPSECS FER DPP7 AGRP GAS1 NMT2 ZYX TMEM190 ACP1 ENGASE ECH1 HMG20A SERPINH1 GMDS MSMP NMB RCN1 MTHFSD TRIM3 FGFR1 LYVE1 CHIT1 TSTD1 CDON PLXNB2 PSMD9 GREM1 CXCL10 NOTCH1 COL28A1 SIRT3 HPSE HS3ST3B1 MYOC EIF2B1 TGFBR3 RIPK2 FJX1 PELO SNCA PPP1R1A EFNA3 NOG CRISPLD2 ISOC1 SBDS CYB5D2 ERAP2 S100A2 TXNDC15 ANXA5 ROBO1 SYK C1QL1 B4GALT6 MMP9 PSMB1 ENTPD6 ZFAND1 NETO1 CD68 ISCU C8G HNRNPAB FGR B3GAT3 PIANP SAR1A LCN2 CSRP1 SWAP70 GSTM3 TNFAIP8 ABLIM3 PROK2 SIGLEC1 CNN1 AMY1A HMBS AHSG PLXND1 NEO1 UCMA FLRT3 PRSS8 LDHA PYY IGFBP1 NECTIN4 BTD LRRC32 NSFL1C IFIT3 PLEKHA7 PLA2R1 HP HS6ST3 THYN1 RFK CCL25 YWHAE GFRAL LGALS9 TREML2 RNASE2 REN DNAJB4 UNC5B LECT2 GLCE XRCC4 CD163 CCL3 PCSK7 MAPK8 PGLS LIMA1 CA6 KIAA2013 NPPB ECI2 LRP10 IL18R1 CINP ETFA MATN3 CD200R1 SPHK1 NAXE ISLR2 DTX3L DEFB4A MAPRE1 PPIL1 ADAMTSL2 SEMA4C ALAD YWHAB IGFBP5 PPA2 CCL4L1 IL12RB1 DPEP1 PTHLH TGM4 EGFLAM TLE5 CHI3L2 FKBP1B SPINT1 CFD ALDOC PGLYRP3 TFRC DDT CHST4 SERPINB13 VTA1 IFNL3 TCN2 F11 TNFRSF19 NSF TAGLN2 C6 DUSP28 EPHA1 PRPSAP1 DEFB104A ITLN1 NIT2 OGN FUT5 STX7 GLRX2 TIRAP FUT3 GLRX3 NUDT5 LARGE1 IL22 EPHA5 TEC SERPINA10 ASF1A NT5DC3 GCA CDKN1B SHMT1 DNAJB12 CDH5 NAE1 RBM17 APEX1 COL3A1 ICAM5 PPCS CHKB MAN1C1 S100A12 MTHFD2 AP4M1 LGR5 DLL1 PCOLCE LIFR VWF HSP90B1 FSTL4 SEMA3E PRKCA RECQL PZP EFEMP1 ART4 PRKCB KYAT3 FH HBEGF AKR1B1 TNFSF14 APOB LANCL1 ANG ABL2 WBP2 GSTM1 F10 UGT1A1 SCUBE3 APCDD1 KRT5 PDGFRB CD59 STIM1 PENK NECTIN2 RETN THBS1 PLA2G12B EPHB6 FYN IL1RN TFF2 SPINK2 CYB5R2 CBLN4 SDSL GLYAT GBP1 FTL CLINT1 ADSS1 PRSS22 SERPINA11 ARSA TCL1A MDK SERPINA3 IGFLR1 AK1 DECR2 OMG TWF1 HEBP1 FTCD RGS18 CPLX1 CCL17 CMPK1 SNPH ASRGL1 OLR1 ITPKA ASPN ITGA2 MFNG CD7 MOB1A SPART DCTPP1 MVD GAS6 TIMD4 MLN LCP1 SPINK5 AFM KLK3 NAGK FMOD DNPH1 RTP4 NHEJ1 ULK3 GP1BA ALDH3A1 COLEC11 NOTCH3 DKK1 SPHK2 ANGPTL1 MAP1LC3A MYO6 PTGFRN AKR1A1 ACSF2 EPB41 HDHD3 EPHA10 IDH1 CCL21 RARRES2 IVD CCL18 CRISP2 PRCP CLSTN1 CD8A IGF1R MRC2 FCGR3A DNER TNFRSF1B CPXM1 HBQ1 HPGDS PDK1 TIMP3 SULT2A1 CAPG OXSM SCUBE1 RAB22A FAS IL9 PMM2 TRIO MSMB CA11 CST1 SH3BGRL2 GALNT16 GPCPD1 NCR1 PROS1 ACYP2 PCSK9 F13B HMOX1 CCDC126 EIF1AD PSMB4 BCL10 ROBO2 LCT IRAG1 CNTN2 NPTX2 BST1 POGLUT1 CNRIP1 APRT CHST15 H6PD IRF3 CCL16 DKK3 MFAP4 MTHFS MDGA2 RNASE6 CST3 SHBG GNLY OLFM2 PUS1 PEAR1 MAP3K3 NUDT2 FGFRL1 QPCTL PCSK1 THSD1 CSK GSR CXCL11 OMD GRN KPNA6 IL22RA2 GPT SFRP4 C1S FN1 NMT1 ST6GALNAC6 COL15A1 CTRB2 CFI CPQ SERPINB4 CHI3L1 MST1 AS3MT LGALS3 KREMEN1 NANS PKDCC HTRA1 LRP4 G3BP1 PDCD6IP CTSD CRAT SIGLEC14 CFHR4 LILRA4 CETN3 IDO1 ENPP5 PCBD2 LGALS8 CNPY3 MAN1A2 DNAJC17 GOLM1 RBP5 PSME2 ARL3 CNTN1 CLEC3B SCIN PRDX1 SH3BGRL3 PNLIPRP1 RBP7 ERN1 C1RL RIGI VIT ROR2 CFL2 TYRO3 MAPK9 ACADSB ATF6 PIK3CG INHBC FAM20A ADAMTS13 UBASH3B TTL ANKRD27 SMPD1 EPHB2 SLITRK5 CHAD IBSP PI3 FCRL6 ST3GAL1 NT5C2 CFHR2 AARS1 ICOSLG UROD SIRPG HHIP RSPO1 PLTP VAV1 CLEC4C CA10 CTSO GM2A RAP1GDS1 IFNGR1 PLAU ALOX15B UPP1 SLITRK3 TFF3 PDLIM4 CST7 SLAMF7 MLYCD PPT1 UST HMGCS2 SLPI CAMP TPSAB1 LSAMP SRL QPCT NAGPA LTF RNASE3 LBP CCL7 BTNL8 MCEE COLGALT1 C1QC MTHFD1 CR1 COCH ADI1 TALDO1 ANXA4 TMEM106A BPNT2 VEGFC AGT RELT C7 ARHGAP45 PDHX LGALS3BP BCHE CDH17 RHOC HPCAL1 PSAPL1 DYNLL2 TIE1 FAM3D SDCBP2 CALCOCO2 IDUA ASIP NFKB1 RPN1 TNR BLVRB HSPH1 SERPINA9 NLGN1 NTN4 PAK4 MANBA SEZ6L PCOLCE2 PDLIM1 BMPER IL2RA ERBB3 LMAN2 FCGR2B BMP1 LGALS2 CLMP MCL1 SERPIND1 CACYBP FAM3B ARG2 BMP7 CLN5 LRRC4B PACSIN3 NCAM2 POGLUT3 RAB1A A1BG PREP STAT6 GSTZ1 APOE METAP1 GPC6 SERPINB1 DSC2 UGDH ACVRL1 HGD PCBD1 TMEM132B CNP CXCL16 GLB1 PRMT3 LILRA3 LDLRAP1 SMOC1 TCEA2 CTSE BCAT2 GHR ADIPOQ OLA1 TAPBPL CALCB TESC NUDT12 FGL1 CLEC11A FLII ENPP2 CD300C CTSZ LPO SRA1 GSTA1 LRPAP1 PLA2G2A ENTPD1 ECI1 MMP13 SERPING1 FOXO3 CELA2A CNTFR ENG AMBP GSTP1 USP8 DMKN EREG SIAE CD274 GUCA2B NDRG3 RAB31 CCS SPINK6 LAMC2 TNFSF15 TP53I3 PCNP CASS4 SIGLEC6 CLEC1B PHPT1 FLRT2 GMFG ANXA11 QDPR HABP4 SERPINE1 B4GALT2 FOXJ2 LRRC15 LOXL3 CCL14 PLG VIM NT5C3B SPINK4 THBS2 HTATIP2 TGFBI RALB NFASC ACY1 CA8 NTN1 DBI CD200 CD58 CD46 PLXDC2 ATXN3 GRAMD1C IHH CD300A SDF2 MMP19 FCRLB LGMN ADH7 CNTN4 SFTPB CTF1 B4GALT1 TARS1 KLK7 EGLN1 FAM20B PLOD3 KRT20 CHST9 CLIC5 RFESD SELPLG NME4 TIMP2 SELP IFNAR1 DDC PDCD6 CSF2RB PSG7 IL17RD AZGP1 CDNF MMP10 NELL1 NQO1 CFHR5 CRP DUT DPT DOC2B ANXA2 AKR7A2 TXNL4B MTMR6 MATN4 THBS3 HYAL1 PPFIA1 IL7R SPINK1 SIGLEC12 CXCL5 SVEP1 NUCB1 COL18A1 PSME1 KLK8 SHH SFTPD APCS LGALSL IDI1 HAPLN1 SMAD1 KIT SULT1A3 TNFRSF17 MFAP2 PRSS27 TMEM132C ACADVL VWA2 ADH1A CA3 CD48 WFIKKN1 NAGLU MAP2K3 LILRA5 APOL3 FAHD1 PSG4 PLD3 S100A7 ITIH2 INPP5B PRSS3 LINGO1 RAB6B PDGFD UNC45A AKR7A3 ALDH1A1 NRCAM FBP2 SAA4 CCL27 IL6R GCDH OXT ALDH6A1 ECM1 PIGR TNFAIP3 GDF15 SELE LILRA6 ENPP6 MAX MDGA1 PSAP INSL5 AP1G2 VWA1 SERPINE2 SLIT2 LRP11 MAPKAPK2 ADAMTSL1 SPARC PDE3A MFGE8 MMP7 MYOM2 AMY2A BCAM GZMK VTN NCF1 CD4 YEATS4 RRM2B ICAM4 CPZ CXCL1 BOLA1 PRSS1 GMPR KLK10 IL15RA TRDMT1 LRIG3 ZG16B UBLCP1 ITIH5 PFKM FAP NADK CCDC134 RET APOL1 OLFM1 LY9 COL2A1 CACNA2D3 TMEM132D REG4 TAC1 TGM2 NRXN3 RNPEP MRE11 DTD2 NCAM1 PSG9 PDXK PLAT ITIH4 NTF3 MAGI2 CBL FABP2 GSTT1 GAA NPTX1 IGF2R RPE RNASE1 PKLR MMAB CAPN2 PECR LEPR GFRA2 EVL WARS1 CD209 CRLF1 PDCD5 SORD SEMA5A SPINK7 PLAUR RBP1 AP2A2 ACBD7 RAB21 FAM162A HAGH UNC5C SLITRK6 LAYN CHMP2B CA12 APOA1 TFPI2 GZMM C1orf56 CHST12 STAMBPL1 SPINT2 UGT1A6 PPIE IGLL1 PKP2 THBS4 FRZB SPINT3 APOH AMY2B PPP2R5A IFNLR1 EPHA4 RMDN1 SFRP1 TREM2 GCLM RGMA HDHD2 LILRB5 DNAJC30 ACP6 TK2 RSPO4 CST6 ARPC1B FOLH1 ADK PCDH9 PDE4A ACADM EGF

Column: 10519_2025_10233_MOESM1_ESM.xlsx-S13_offspring_bw-Unnamed_1; 10519_2025_10233_MOESM1_ESM.xlsx-S14_maternal_effects_bw-Unnamed_1; 10519_2025_10233_MOESM1_ESM.xlsx-S16_fetal_effects_bw-Unnamed_1
Genes (1441): HSPG2 MRC2 DDC HSPA13 DNAJB12 TGM4 AARS1 COL18A1 HGFAC IBSP WFDC5 PGLYRP3 BTC CREG1 MYO6 FLRT2 LRRTM2 DPY30 POGLUT3 PGLYRP1 EFS VWC2 CHST9 RAB2A SPHK2 PNLIPRP1 VTA1 SERPINA10 HNRNPAB ARG1 AOC1 HTN3 C1orf56 NEO1 CCM2 CD7 USP15 NEGR1 NME4 HMG20A SERPINA1 CALCOCO2 CFD TNFAIP3 HEXIM1 GFRA1 IRF3 SELL CA11 C1QL1 FIS1 NTRK3 FAM234B LGALS8 FJX1 DSG2 FSTL3 FCRL1 PPFIA1 GDF7 B3GLCT TREML1 GPC5 GLRX3 GAA MAPK3 GHR PRSS2 CXCL10 TFPI2 APLP2 FYN NT5C2 EPO TG GABARAPL2 PYY ABLIM3 PACSIN3 FABP1 CRYZ RGMB ARB2A UBE2N SMPDL3A IL33R MMP9 LCP1 DBNL OXT LRP11 COLEC12 POLI HAPLN4 PLEKHA7 IL17RD PGM1 RBP1 PPIE GZMK FAIM AGRN ASPN APCS KLK3 CD200 CTF1 DAPP1 NFKB1 RFESD SRL ADIPOQ GBP2 GKN2 SUB1 FAM3D OBP2B GRHPR MPO DYNLL2 ALDH6A1 TNFRSF21 GATM CETN3 HS6ST3 APRT NECTIN4 CRP LRP10 G3BP1 MAX RBM17 VIT CXCL12 PSAP PLAUR AKR1B1 CLIC5 ALPG ETFA ADH6 FGL1 CD163 AGFG1 OAS1 TXNDC5 KLK7 MAPK13 IDH1 RIGI AMBP MTHFD2 IFNAR1 EPHB4 RAB6B SIGLEC7 PRSS8 IL18RAP NME2 LYVE1 NISCH RTP4 ANXA5 MAPRE1 IGFBP5 C1QTNF5 CD8A IL11RA RPIA SERPING1 CINP RAB2B ALDH2 CTSV TNFRSF6B CST1 RAB31 EHBP1 F2 IHH CHI3L1 S100A16 PATE4 HTRA1 CCL23 IL18R1 CD86 TPST2 PIP S100A14 DKK3 SECTM1 CRYBB1 SERPINA4 ANGPT1 COL9A1 FGFBP1 CSK ADAM23 COL3A1 CLEC3B FGL2 CNDP1 ATXN3 ZG16B IL2RA ADH1A ARL4D PSG9 SERPINF2 CLPS PPP2R5A GFRAL PREP CXCL16 NOTCH1 LRIG3 NRCAM CNTN1 PECR EPB41 SIRPA CMBL AGT TIMD4 LAP3 SEMA3G NRXN3 DARS1 STX8 LDLRAP1 CLEC4G GREM2 MMP19 PRMT3 IL20RA TMEM106A DTX3L CALB2 PDCD6 CNTN5 STAMBPL1 LRIG1 MMAB SOD3 GMPR2 INHBC SCUBE1 C6 VEGFA EDAR PLOD3 IL10RB B3GNT2 HS3ST3B1 IL5RA MDGA2 CHCHD10 LRP8 NTNG1 TREM2 SCARA5 KLRB1 FETUB POGLUT1 IDI1 PPP1R14A CCL5 C1R HSD17B14 AGAP2 BPIFA2 C1S SDCBP2 HHIP A4GALT SCIN PIGR CRLF1 GSN OMD LEAP2 PDE5A APOB FUT8 PHPT1 CLSTN2 CYRIB ALDH1A1 COMP PLOD2 PMM1 LINGO1 ART3 NID1 IL36R RAB21 SCUBE3 HGF OLFM1 TFF3 FGFBP3 IL17B UXS1 S100A7 TNFSF8 DOK2 OLR1 EPHA5 ADK LIMA1 MMP7 CST5 CHST12 TNFSF15 NCAM2 SPART CD5L DLL1 FCRL4 BDH2 ST13 KLK12 NLGN2 RTN4IP1 BMP1 COL1A1 WFIKKN1 PLG ALKBH3 DEFB104A NDST1 IL1RN MMP2 SDSL MAD1L1 KCNAB2 IL6ST RGS18 LGALS3BP EIF2B1 TGM2 NHEJ1 SFRP1 MMP12 ENPEP MFAP4 TLR1 CCL7 MTPAP PRTN3 PCBD1 TP53I3 ESM1 ITPA EDIL3 OLFM3 ST3GAL6 ELANE REN VTN CRABP2 DMKN LYN MASP1 S100A2 TNFRSF1B KYAT3 ASRGL1 FCER2 ATRN SLITRK5 AIF1L SPP1 APMAP ACBD7 VIM AKR7A2 PSG5 F5 TCN1 CRAT TNFAIP8 PI3 MGAT2 VASN NMT1 ACY1 GUSB BTN3A3 FKBP1B PLXDC2 FGFR1 CPM GCKR XXYLT1 ISOC1 CCL22 A1BG FCN3 HAVCR1 SEMA6B HK2 NFASC CSF2RB AKR1C3 TAGLN2 DAPK2 PNP GAS6 TWF1 DNER ST6GALNAC6 CA6 UGDH ELMO1 GAPDH CLEC1B DCXR NPW NETO1 SNX1 KLK13 THBS4 FAM20B RFK FCN1 CD14 AGRP SF3B4 FOXJ2 LRRC32 UBE2F TNFRSF19 ENTPD5 ADGRF5 YWHAB LCN1 CDH5 APOL1 CPB2 HGD RBP5 CHL1 TNFRSF1A STARD5 PXDN IFNGR1 CCN4 CHGB OLA1 BPIFB1 ST8SIA6 MX1 HTATIP2 NUDCD3 ARFIP1 PRSS1 AKR1C4 GALNT13 SAT2 NAP1L4 PRKCSH TIGIT RALB CNTN4 DECR2 SH3BGRL2 FGFRL1 RAD51D INHBB TSG101 DTYMK TCL1A FBLN1 PSME1 SEMA4D TMEM132C CRISP2 FOLR3 MGP IGFLR1 DEF6 DTD1 CEMIP2 LCT ACAN PEAR1 CLINT1 UBLCP1 PTEN CLN5 KIRREL2 CD36 BIN1 VEGFC SMPD1 FAM3B THBS2 IL1R1 IGDCC4 FCGR3A ARHGAP25 ALAD EPHB2 TEK CLEC11A SPINK1 COLEC11 FOLH1 SEC22A LGALS9 GLYAT IGFBP1 CILP2 RRBP1 CTSF ADAMTSL2 RABEPK PSG3 CTRB2 PPIL1 HAPLN1 PLTP COCH MATN4 S100A12 S100A6 MESD NCAN CCDC80 GP6 C1RL CCL17 MANSC1 GLIPR1 CNRIP1 MAP1LC3A ARF4 IL16 ERAP2 UBXN2B PGLYRP2 CR2 CXCL5 DNAJB11 WFDC1 ISCU MANBA APOL3 RSPO4 SIGLEC1 CDCP1 SIGLEC6 SERPINF1 PROK2 GPC1 CCDC134 ABL2 CD209 LGR4 AMIGO2 PDHX SIGLEC14 CAPN2 FN1 ITLN1 KRT1 ADH7 EPHA4 CCL19 LRRTM4 GGH CYB5A PKDCC CNP SERPINB1 CASP3 BID SBDS MARK3 UNC5B CCL27 C1orf198 MYBPC1 SPINK4 GPCPD1 AS3MT CSRP1 NNMT ANXA11 FGFR3 MANF ENG BCAM TRIM3 ASPH PLXNB2 C1QC PGM2 VWA1 GNMT SERPINB8 SYK EGFR MIF KLKB1 PELO SPINT3 BCL10 EIF1AD TMEM132B SLITRK1 SERPINA12 GP1BA BPHL CPN2 LACRT DLK1 ST3GAL1 CEACAM8 MTHFS ACVRL1 DSCAM MLYCD CD274 PIK3CG EVL ADM2 LTF TNFSF12 PKP2 IGFALS OMG EGFLAM MAPKAPK2 BMPER TRDMT1 LRP12 CRTAM C4BPA GNLY RAB22A PTGR1 PCSK9 IL22 PUS1 PDCD5 IGFBP3 KLB CHI3L2 NLGN1 RRM2B PRPSAP2 GUCA2B SCGN PPP1R1A CRISPLD2 HS6ST1 MTRF1L CAT PLA2G7 SPOCK3 PXYLP1 FKBP7 ADH1C IL27RA SLAMF6 MXRA7 PRSS3 MAP3K3 NAPG NTN1 CCNH PPT1 PDE4A NUDT5 INHBA CSF1R CPOX CCDC126 CTSZ FAM177A1 LYPLAL1 ENGASE NTM ISLR2 PSMB1 MTFR1 NMT2 CNN1 ACAT2 SAR1A CEL METTL24 IGFBP7 CTSE WARS1 SEMA3C CBLN4 NT5C3B REG4 CCL28 TNFSF14 DPEP2 PAK4 NPTX2 AP1G2 DNAJB4 NUDT9 SH3BGRL3 PPA2 CBL SELP ARSB EPHA10 LDHB SPATA20 UNC5D CD160 MAN2B2 TFF2 CSGALNACT2 CA1 DUT UNC5C SNAP29 SHBG TWSG1 LEFTY2 GALNT16 APOA4 PSG7 IL9 FABP4 THBS1 SLITRK6 CFI CTSO PLEK TIRAP IFNL3 CDKN1B TLR3 HP SEMA4A LGALS3 A2ML1 GCA YWHAE LBP LRRC4C SNPH PLXNC1 GSTA1 RBP7 TNR FASN SLPI PARK7 GC REG3A APOA5 FABP2 SEZ6L MAPRE2 JUND CHIT1 LHB TIMP2 VNN2 KRT20 CCL18 CRYGD IL12B HPCAL1 EPHA2 PDCD1LG2 UROD CD58 TINAGL1 GSTZ1 FCN2 PTK7 NDRG3 TIMP4 CCL3L1 PTPRU GFER SMOC2 APOBEC3G PMVK CA10 REG1A DHX58 CELA2A THG1L KIR2DL3 ICOSLG LDHC HOMER2 ALDOC SEPSECS TYRO3 HEXIM2 RPN1 CAMP CFH ISG15 C1QTNF3 TSTD1 CXCL6 CRNN GLRX ANXA2 CA12 TMEM132A CASS4 CPB1 RGMA CNTN2 BPNT1 LGR5 UCMA LGALS2 UAP1 SHH SPINK2 HMBS SELPLG GLO1 COL6A3 PTHLH CCL4L1 PF4V1 RETN GALNT3 LUM MATN3 REXO2 CLSTN1 FGG PRKCA LMAN2L FTL HEBP1 NCAM1 KIAA2013 MVD ENO3 GDI2 CCL21 GSTM1 CTSD SELENOW GLUL SLAMF7 MFGE8 FSTL4 ACAP2 ACBD6 KLC1 CROT C9 CHRDL2 ANXA4 NELL1 LY75 NSFL1C NPPB GZMB PDCD6IP CBR3 ESAM UGT1A6 GNPTG ROR2 FBLN5 RPS6KA1 COL10A1 PLAT CST6 ADAMTS13 COLEC10 RNASE2 F13B EMILIN3 PLXNA1 SORCS1 ULK3 S100A4 B4GALT1 NTRK2 B3GNT8 VWA2 TALDO1 MCL1 MOB1A ECHS1 DSC2 IRF2 FCRL6 CA3 ZFAND1 CTSB SLIT2 ARRB1 BOLA3 C1QTNF9 ACYP2 EREG NOG AMY1A GIP P4HB HYAL1 MTHFD1 INSR GXYLT1 NPNT DUSP28 NSF S100A9 PLCG2 AMY2B AFM LPO LMAN2 KLK8 SRA1 CX3CL1 PLA2G2A IL7R PLA2G12B FLT4 GZMM CRADD METAP1 NMRK1 LY9 PDGFRL BCAN NTN4 ROBO2 TCN2 RNASE6 ITIH5 IL2RB IDI2 ADH4 NRP2 HAVCR2 FCGR3B RIPK2 DDOST MRC1 BCHE MDH1 CNPY3 NANS RBP4 CHAD KREMEN1 SEMA5A HIBCH RTN4R ACP1 SLITRK3 SPINK7 TK2 SFRP4 REG3G HPSE AKR7A3 DOC2B SUMO3 FRZB CARHSP1 WFDC2 MAPK12 MAP2K1 ATP1B2 CFHR4 KYNU RRAS2 GOLM1 SEPTIN11 PROS1 RCN1 TAX1BP3 TREML2 TGM3 IRAG1 IFNGR2 DKK1 UPP1 WBP2 AP2A2 FOXO3 COL28A1 CD68 UROS PZP PGP GAS1 GSTO1 APEX1 BLVRB PLCG1 ENTPD6 GPT CD46 C3 CA13 DBI TF SCARF2 CRTAC1 DLK2 UBE2C GSS LGALSL CST7 OXSM USP8 PCDH9 TFRC AHSG CHST4 SV2A NIT2 PCYOX1 DCTD ADAMTS5 GLB1 HEXB PTN SMAD1 PRPSAP1 STX7 SIRPB1 RHOC GLCE CCL15 CPZ SCGB3A1 NOTCH3 PDLIM4 SNUPN SULT2A1 ARL3 MCF2L VWF NAE1 DPT SPOCK2 SERPINE1 PLXNA4 PMEL INPP5B PDGFD NT5E GBP1 MPPED2 IL22RA2 IFI16 ADGRG1 ENTPD1 GPC6 FUT3 CD300C ACE CALCB FAM20A CRHBP MTMR6 NPTX1 FH PLEKHA1 TPSB2 PROC RIDA CD59 ERO1B XCL2 MMP8 SNCA LDHA ACADM MRE11 PAM B4GALT7 OPCML NT5C3A EPHB6 A2M PPA1 CARD9 LYZ SIRPG AKR1D1 BRSK2 KRT5 CMPK1 CLEC4C CD33 TRIO POMGNT2 FGF23 NMRAL1 IGSF3 PRSS57 ATOX1 ENO2 C7 MDK KL SERPINB4 ASF1A BDNF PYGL IFNLR1 SPINT1 ARHGAP45 AMY2A MAGI2 QPCTL MINPP1 POFUT1 GREM1 PSAPL1 HSF1 PCNP DCTPP1 TFF1 ADI1 ANG CERT1 MYORG TMEM132D FCMR ICAM4 CD48 SH3GLB2 CACNA2D3 ATF6 HMGCS2 SWAP70 SEMA6A GNPNAT1 SERPINA5 DKKL1 SOST CCS LANCL1 TLE5 MFAP2 FHIT PRSS22 MET CNTNAP2 ARHGEF25 PC KLK10 THBS3 SAA2 TBCE GMFG EFEMP1 MAN1C1 RNASE3 IGLL1 ROBO1 B4GALT2 NAXE NAGPA ARSA APOE NDE1 IGSF8 IMPA1 CD4 CHMP2B APOH OGN STC1 ANGPTL1 EFNA5 BST1 PPCS COMT SIRT3 MUSK IGFBP6 ECI2 IL6R TPP1 HAGH GCLM SPON2 IL12RB1 CRIPTO IL15RA PCDH10 BMP7 H6PD TMEM106B CD55 ADSS1 TNFAIP6 IL17RA SAA4 ZYX NECTIN2 TREM1 OLFML3 FAH CREB3L4 ENDOU DEFB1 UBASH3B SH3BP2 FCRLB GPX7 FAP DLD NTF3 APP CXCL11 B3GAT3 DNAJC17 RMDN1 DNAJA4 APCDD1 HBEGF APOF PRSS27 NPL SOSTDC1 CHST15 POLM CAMK2D EFNA3 BOC DNAJB14 DNAJC30 POR NCR1 STIM1 PLXND1 PSG4 PKLR CDON CPLX2 CLMP TCEA2 KNG1 PDXK STAT3 FKBP2 CXCL9 NBL1 IVD RSPO3 IGLON5 CR1 B3GALT6 GLTPD2 SPINK5 INSL5 CCN5 SPHK1 PARVA DNPH1 NPTXR MMP10 TEC APOC3 RNPEP KLK14 LAG3 ERLEC1 MFNG KPNA6 ENPP6 CTRB1 F10 HDHD2 PLAAT2 PRXL2A HDGF MMP13 VPS26A RECQL GFRA2 SORD MUC16 GPNMB PEBP1 SIGLEC5 ARPC1B CD72 CHGA FLRT3 REG1B GORAB SIAE RAP1GDS1 AZGP1 PCSK2 SVEP1 ADGRE2 RSPO1 OAF FUT5 FMOD THYN1 PCSK1 F11 CBLN1 FBP2 APOC1 CYB5R2 MANSC4 GUK1 RARRES2 ITPKA MAP2K3 TMEFF1 QDPR HSPB1 CDNF EPHB1 ACP5 LRPAP1 IGF1R PDK1 CCL16 LAYN CPLX1 FAM162A GP5 NOTUM SAA1 ANKRD27 PENK ANGPT2 PDLIM1 ACOT8 KIAA1549L IFIT3 SULT1A3 LSAMP LCN2 ERN1 COL15A1 MGAT1 HABP4 MSMP MATN2 FER PTPRS ACOT13 CAPG PRG3 TGFBR3 JAG1 FAM171B PRCP CST2 MYOM2 FGR NT5DC3 ADA2 RARRES1 SPARC PF4 EBI3 SERPIND1 LGALS4 PLD3 VSIR VAV1 MLN NPPA HDHD3 PRKCB LYPD3 TARS1 GRAP2 PGLS SULT1C2 PCBD2 SFTPB FBP1 DTD2 SERPINB5 SCO2 TXNDC12 QPCT ASAH2 FLII TNFSF13B TXNL4B GNRH2 WFIKKN2 CDHR5 PTPN9 DDT ACP6 ASGR1 WIF1 HINT1 BTD VAT1 PPIC PDGFRA LRRC4B OLFM2 TTL PMM2 CKMT1A TMEM9 EFNB2 MAPK9 EGLN1 CD200R1 LOXL3 CST4 PFKM C5 UGT1A1 ENPP2 SERPINB13 CADM1 CDH17 RELT BPGM FAS PDGFRB MSR1

Column: 10519_2025_10233_MOESM1_ESM.xlsx-S15_own_bw-Unnamed_1
Genes (1593): UNC5D HDHD3 CA1 NPTX1 SULT1A3 NADK GSR RABEPK HGD NOTCH3 ENPP2 FGFR3 DSC2 DAPK2 KREMEN1 NME4 FGF2 COMP ADAMTSL1 MGAT4C DNAJA4 CALB2 VAT1 LRP12 HGFAC FABP1 TREML2 LINGO1 RAB31 CD86 MAPK9 SPARCL1 LAG3 FGL1 CSF1R ENTPD6 DEFB1 PRSS8 DNAJB14 CDON APOH MTHFS EGFLAM PRKCSH CHI3L1 NTN1 GSTO1 UGT1A1 MSMP BPGM LDHC KLK7 IHH AZGP1 LRP10 ARRB1 GAS1 CCS TREM2 CARHSP1 F2 CNDP1 CNTNAP2 ENPEP CNTN4 MDGA2 LILRB5 DNAJC17 CSRP1 PRKCB KLK3 RAB21 FBP1 SPP1 NMRAL1 DARS1 C1RL NPPB ABL2 GAA CHST11 FCGR2A CNTN2 PCOLCE2 CHST12 PTGR1 SFTPB METTL24 F5 EIF1AD AKR1D1 C4BPA IFIT3 XRCC4 TLL1 SPINT2 HPGDS PEAR1 JUND ACVRL1 ANGPT1 TEC TMEM132C GZMB CLSTN1 GXYLT1 TIMP3 GHR SERPINH1 PTPRJ TAGLN2 PPIC FAM177A1 PLTP CRTAC1 KLK14 KIRREL2 TIRAP AOC1 NDRG3 MMP12 SIAE HAGH GORAB IL17B CD8A SIGLEC6 ENO3 NSFL1C FUT3 FCRL6 COL18A1 LGR5 GNLY PDGFRL CSGALNACT2 RAB2B C3 TNFRSF1A MPST MTFR1 PLXND1 IGF1R HAVCR1 CD163 BMP7 CNP PSG5 NRXN3 ELANE RTN4R TRIM3 CD209 CAPG USP15 PCDH9 DLL1 EFNA5 PDCD6 BST1 CA13 FGF23 PHPT1 GATM NECTIN4 JAG1 GFRA2 MET WFIKKN2 GNPTG BPIFB1 NTN4 CLEC3B CCL8 PTHLH HS6ST3 IL15RA NAGK VAV1 LOXL3 VEGFC CHCHD10 FTL PTGFRN BPNT1 PPP1R14A SOST CHMP2B UST STAMBPL1 APOC1 PDLIM4 WBP2 HINT1 GCKR LYN SELP CLN5 LYZ VWA1 TMEM106A CFHR4 DTD1 NECTIN2 MTMR6 CDCP1 APCS IDUA SPOCK2 SNAP29 INSL5 IFNL3 LRRTM2 ALKBH3 ADGRG1 FGG B3GNT8 FOXJ2 FAP SYT11 F11 SLPI NTNG1 CTRB1 HSD17B14 PSG3 DDT GFER GSTZ1 FABP4 SFRP1 C1QTNF3 LTF GIP TWSG1 LILRA6 SIGLEC12 THBS4 MOB1A SNX1 OBP2B GLRX CHST9 DLK1 GZMA GZMK CA6 MMP9 SCIN RETN NOG CRAT LILRA2 MAP2K1 ROR2 CBR3 PLA2R1 CILP2 FGR DDOST FCRL1 SWAP70 C1orf56 PACSIN3 DUT MFAP2 GUCA2B NQO1 PDHX LYPD3 ASAH2 COL6A1 FAM171B OPCML RBP1 TRIO TCN2 PREP PSME1 SERPINE1 RAB2A IBSP NMB SEMA3G RHOC CLEC11A PCBD1 USP8 GSTM1 RBP4 AGAP2 CFI C1S STAT3 ERAP2 PLXDC2 IGFBP1 DDC SELENOW FCGR3A SEC22A FASN ADAMTSL2 CFH PLA2G7 CCL22 DOK2 IL1R2 S100A7 HSPA13 IFNAR1 SEPTIN11 APOL1 PAK4 MMP2 NUDT5 UNC45A CD59 FCN2 UBXN2B GBP2 PDXK CX3CL1 PLA2G12B PTK7 LANCL1 CD58 CPB1 MTHFD1 NMRK1 COL28A1 AMY2B DCTD OLFM3 AMIGO2 NRP1 LACRT PLAUR DOC2B CR2 EFNB2 IGF2R ADAMTS13 ADAM23 APOL3 MSR1 TFF1 APOC3 DNAJC30 ASL SCGN PRKCA HAVCR2 OAS1 MMAB EPB41 BTNL8 ADH7 EREG RAB22A KPNA6 GSTT1 RCN1 PPP2R5A TLE5 CNTFR MATN4 SH3BGRL3 DNAJB12 GPX7 RELT CAPN2 GREM2 CPLX2 ALDH6A1 ACYP2 APCDD1 LIFR CD4 GAS6 TAPBPL COL10A1 LRP4 TXNL4B PPFIA1 CHGB GOLM1 FIS1 SEMA4D CDKN1B TMEM132A MDGA1 TAC1 TMEM132B UBE2F IGSF3 RGMB TINAGL1 TGM2 SHBG PRXL2A NID2 BPHL TNFSF15 LAP3 HPCAL1 LHB PPIL1 ANKRD27 ADA2 TESC ARSK GBP1 MARK3 TNFAIP8 CYB5R2 HEXB PGLYRP1 ACY1 TK2 AARS1 CPLX1 NT5E RFESD ROBO2 NOTUM B4GALT7 SIGLEC7 PLD3 CCN5 CPN2 SEMA4A TXNDC12 DSCAM B3GLCT FCN1 NLGN1 ENG GLCE RSPO3 DKKL1 TSTD1 FAM162A ERLEC1 RIDA CEACAM8 CKMT1A KLRB1 LAYN MRC2 FSTL4 CCL27 SPOCK3 ACAP2 MTHFD2 ACAT2 CCL11 RARRES1 ACE XXYLT1 PLAAT2 GLYAT SOSTDC1 PIP POFUT1 SERPINA9 CCL4L1 LMAN2 EDIL3 ARB2A YWHAE S100A12 PLAT TFRC HGF IGFLR1 IVD TFF2 PSG9 HDGF ASPH CNTN5 NMT2 KDR APRT FGFBP1 NLGN2 FCGR3B KCNAB2 HAPLN1 EPHA4 THYN1 PRSS1 GLTPD2 RNASET2 ARFIP1 S100A9 LGALSL BCL10 ANGPT2 SCO2 C1orf198 PCDH10 FJX1 IGLL1 SMPDL3A CPM MATN3 NHEJ1 GMFG KLK11 REG3A ADAMTS5 SIGLEC5 MDH1 MFGE8 PPA1 VWC2 CRP ULK3 MAPRE1 ATF6 CTRB2 RNASE6 SERPINA1 CHRDL2 APP CHAD ZYX LYPLAL1 PKP2 MAGI2 CAMK2D FLII GMPR2 LSAMP OXSM CRISPLD2 SH3GLB2 CREB3L4 CPNE1 FAS ADI1 SORD ANG GDF7 CCDC80 CST5 SNX8 SDCBP2 MIA ECI2 CXCL16 TNFSF12 WARS1 BRSK2 CTSD FLRT3 GP1BA CAMP CLEC4G SERPINB13 MYBPC1 GPT MLYCD ITLN1 MX1 CNPY3 HDHD2 NETO1 SFRP4 ALCAM TTL MMP7 FLT4 EGFR SPINK2 IL18R1 ASRGL1 AKR7A2 COL1A1 SECTM1 FAM20B CCL19 CCL3L1 GLB1 SORCS1 SEZ6L SIGLEC1 CRABP2 SERPINA12 DLK2 SPINT3 LGALS3 HS6ST1 UAP1 CCDC126 PELO CDH17 PSAP SPHK2 TEK RAP1GDS1 AKR1C4 CLEC4C INHBA EMILIN3 DLD MGAT1 RAD51D APOA4 SPINK6 CALCB AHSG CLEC1B GSTA1 MAPK13 CINP CTSB CBLN4 IMPA1 LGALS3BP SIGLEC14 IRF2 CSF2RB MAP3K3 NELL1 GRPEL1 SERPINA10 LRRC4B NAP1L4 PIGR TFF3 HS3ST3B1 GSTP1 ADH1C PDK1 KIAA1549L CPZ MAP1LC3A ALDOC CHI3L2 PC RPN1 CTSV IL6R NAAA IL18RAP TMEM190 GDF15 RBP5 TP53I3 STC1 MANF IL22RA2 PGM2 FAH SRA1 SAA2 LDHB FAM151A CBL SAT2 LY9 HBQ1 CD48 CCM2 PROC FOXO3 ADGRF5 CHIT1 FOLR3 LGALS9 FCGR2B BOC PEBP1 TIMP2 ITIH2 PROK2 UCMA AMY2A NDST1 NEGR1 NCF1 PLG NCAM2 PI3 SERPINB1 FGFRL1 ACOT13 MRC1 DPP7 B3GAT3 IL12B SDF2 CHST4 PCYOX1 ADH6 MAD1L1 HBEGF IL12RB1 CRHBP A4GALT SUB1 PRSS27 KRT5 RNASE2 UBASH3B CCDC134 AKR1C3 ITPKA TIGIT FOLH1 SAA4 BDNF ROR1 THBS3 MANSC1 TNFSF8 TXNDC5 CTF1 SH3BP2 TARS1 MYOM2 IL6ST PDIA5 CRTAM VOPP1 GLRX3 PDGFD DHX58 ZFAND1 DNAJB1 SEMA3C MVD SPINK4 LRIG1 NT5DC3 IL1RAP POLM SLAMF6 EPO ENTPD5 DTYMK CCL17 PGP HSF1 SPINT1 RSPO4 ICAM4 PNP TREML1 CCL18 PLEK SEPSECS MINPP1 H6PD PDLIM1 CST3 PLAU ANTXR2 VEGFA GSS POGLUT1 VPS26A VIM LGALS4 SCARF2 ADK IL10RB MFAP4 ARHGEF25 APLP2 PNLIPRP1 COCH CHST15 METAP1 SERPINB4 LCT PPCS CD5L CD33 IGDCC4 THBS1 REG1B ANGPTL1 ENPP6 IL1RN RSPO1 CEMIP2 PF4 SERPINA11 OXT NANS INHBC DBI ENO2 NPTXR TPP1 LIPN NRP2 ASF1A TIMP4 ARHGAP45 IFNGR2 BPNT2 IL16 KLKB1 LILRA3 RPS6KA1 MAX CHGA PDGFC SERPINF2 SCUBE3 REG4 CD46 CROT CTSE C1QC APMAP CRYBB1 IDI1 CRLF1 LARGE1 VTA1 ACBD6 PMEL ACOT8 SPATA20 CASS4 SAA1 FYN CCL15 PSMB4 SERPIND1 SERPINE2 RTP4 SPINK1 CDNF ATOX1 GLO1 NPTX2 FBLN5 SAR1A FETUB EFS REG1A DCTPP1 ALAD CST7 ST13 C1QTNF5 CRIPTO BDH2 P4HB MTPAP FKBP2 QDPR GALNT3 GRAP2 PMVK LGR4 CD200R1 KIAA2013 NCAM1 REN ALDH3A1 OAF EVL TMEM132D REXO2 DMKN SBDS FAIM SHH PYY ACP5 ARL4D BCAM SFTPD KYAT3 HPSE OLR1 IDO1 GNRH2 ASIP ROBO1 SLITRK1 CD274 NPNT GPC5 PDCD1LG2 SERPINB8 MAPK8 ICOSLG STX8 LIMA1 FGL2 BOLA1 CTSS SRGN CLEC12A ESAM STX1A CELA2A NQO2 PLOD3 SNUPN FCRL4 SIRPA FTCD GREM1 OLA1 GPC6 TGM4 B4GALT2 CD300A PBRM1 CNN1 ALDH1A1 RMDN1 DNER ACBD7 BPIFA2 PGLS LDLRAP1 SH3BGRL2 A2M LPO POLI AGFG1 B4GALT1 GKN2 BCAN NRCAM FAM234B CARD9 EPHB1 PXYLP1 HSPG2 RNASE3 EFEMP1 VWF CD160 TNC MAN2B2 PLXNC1 WFDC2 MMP19 MAPKAPK2 PRG3 IL22 ST8SIA6 MMP10 COL9A1 ISLR2 ANXA4 MMP8 ISG15 ERO1B GGH ARHGAP25 CEL DNAJB11 KLB CMPK1 PARVA CRADD IRF3 LILRA5 CLPS ITIH5 HAPLN4 CREG1 LCN1 AP2A2 CRYGD NT5C3B APOF CCL23 EPHB6 MGAT4B F7 HNRNPAB TNR S100A2 NCAN RNPEP IGLON5 GSTM3 PF4V1 MTRF1L TF GFRAL MYORG PRCP F13B IFNGR1 PDGFRB TXNDC15 ACAN MUSK PGLYRP3 FCRLB FH THG1L TCN1 PDCD6IP CETN3 BTC ARPC1B OLFML3 IGFALS A1BG GABARAPL2 GPC1 SERPINF1 BCHE IL20RA PLEKHA1 PTPN9 CCL16 PFKM CDHR5 TALDO1 FRZB TNFSF14 SPON2 ART3 IFI16 KRT1 PPIE HOMER2 IRAG1 FGFBP3 RRAS2 RFK CD55 SPON1 SULT1C2 PLCG1 EFNA3 BLVRB PDE5A UNC5B CBR1 PLA2G2A PDGFRA FGFR1 SCGB3A1 HEXIM2 GALNT16 INPP5B CFHR5 SMAD1 CCL28 NUDT9 IGFBP5 KL MAPRE2 ADH1A CD200 C9 DPT CALCOCO2 COLEC11 CFD TFPI2 BOLA3 HTN3 FSTL3 FER PSMB1 GNPNAT1 PDE4A NTM NID1 CD14 IL7R CRNN RARRES2 ANXA5 ADIPOQ CCN4 MANSC4 EPHA2 MMP13 SPINK7 NT5C3A SYK HP MPO C7 NMT1 IGFBP6 PGLYRP2 LEPR GLUL TNFRSF19 KLK12 HSPB1 GZMM ANXA11 FBLN1 ENGASE EPHB2 TMEFF1 FKBP1B CCL7 DUSP28 CST4 CXCL11 LY75 MANBA SOD3 FKBP7 LRP11 HK2 PXDN HIBCH EHBP1 KLC1 CTSO DPY30 LRIG3 TLR3 CYRIB DAPP1 PLXNA4 LRRC32 NFKB1 IL2RB POSTN SEMA6A HHIP SUMO3 HMBS DCXR DTD2 CA10 A2ML1 RBP7 CAT WIF1 TMEM106B RRM2B SERPINA5 SEMA6B ERN1 ACP1 NPPA PPID PLXNB2 TSG101 ELMO1 CXCL6 TNFRSF6B PRTN3 AGRP ITPA APOA5 CCNH B4GALT6 SELPLG FCMR SCARA5 CCL21 TIMD4 SLAMF7 PLOD2 ASGR1 GRHPR COLGALT1 RIGI KLK13 TYRO3 BID TREM1 GLRX2 GFRA1 CTSF TRDMT1 PNKP GAPDH TWF1 EIF2B1 RALB GC ATRN RECQL CST2 PCSK2 SERPING1 ACADM GCA GCLM PSAT1 XCL2 SPINK5 CERT1 PRPSAP1 WFDC1 CMBL SPARC MXRA7 KLK8 MDK VIT MASP1 SMPD1 SIRT3 ENDOU ARG1 FCER2 INHBB CPQ PMM1 LMAN2L ENPP7 CYB5D2 TGM3 PSAPL1 CSK PIK3CG YWHAB BMP1 UROD BTD IGFBP3 PPT1 FAM20A QPCT DNPH1 DPEP1 CACNA2D3 TPSAB1 KLK10 QSOX2 SMOC1 FN1 TMEM9 NFASC CTSZ TGFBI KNG1 OMG FUT5 AP1G2 CLMP CPOX MAPK3 TG SERPINB5 IGFBP7 ST6GALNAC6 CXCL12 ALPG DYNLL2 KIT PLXNA1 PTPRS ABLIM3 SIRPG DEFB104A IL17RA LILRB2 AMBP WFDC5 DKK3 NAXE ISOC1 CXCL5 C8G SV2A SNCA APOB IDH1 TLR1 MESD IL11RA BIN1 CCL5 MPPED2 HTRA1 GSN CYB5A MFNG NBL1 CASP3 EPHA10 GPNMB DKK1 PUS1 STX7 MCL1 AGT UBE2N AFM IL9 GNMT RGS18 NAPG TNFSF13B C1QTNF9 PGM1 TGFBR3 LBP EPHA5 CLSTN2 ST3GAL1 GLIPR2 INSR CD68 AGRN LRPAP1 SMAP1 FAM3D DSG2 B3GNT2 FAM3B ATP1B2 RRBP1 HYAL1 NAE1 ERBB3 MRE11 IL2RA PSG4 LILRA4 HMGCS2 APOBEC3G SCG3 LAMC2 STAT6 LECT2 S100A4 HRG TNFAIP3 WFIKKN1 DARS2 LRRTM4 NAGPA DPEP2 PRSS22 VSIR CFHR2 SNPH IL27RA PCNP MAP2K3 EPHB4 UPP1 LDHA GLIPR1 ANXA2 RGMA RRM1 SIGLEC9 FSTL1 SPART PECR GP5 NDE1 ADGRE2 DECR2 PMM2 SELE SCUBE1 NISCH LGALS2 C1QL1 MAPK12 ITIH1 FBP2 PRSS57 AKR7A3 HBZ CPB2 MAN1C1 MIF ARL3 IL33R S100A16 EDAR DEF6 CLIC5 RTN4IP1 UBLCP1 DCLK1 NPL FUT8 IL5RA UGDH CNTN1 SF3B4 TCL1A BMPER B3GALT6 HEBP1 NCR1 RAB6B CNRIP1 APOA1 SVEP1 PTN PARK7 IL17RD PCSK1 VNN2 SMOC2 SELL SERPINA4 CD36 ALDH2 SCARF1 MLN ETFA PLEKHA7 CA11 COL6A2 CRELD1 ST3GAL6 PPP1R1A LRP8 FHIT FOLR2 RIPK2 MYOC BPI DBNL SLITRK6 GUK1 AKR1B1 CFHR1 LRRC4C CR1 OLFM2 NT5C2 IL1R1 TNFRSF21 ISCU CADM1 COL3A1 PTEN UBE2C FCN3 GALNT13 SPHK1 POGLUT3 ADM2 G3BP1 PZP SEMA3E F10 SDSL ATXN3 CLINT1 PCBD2 TNFRSF1B ENTPD1 GRN CD300C CD7 LGMN SLITRK3 ANGPTL3 NOTCH1 LEAP2 FLRT2 DNAJB4 MATN2 POMGNT2 PCSK9 NUDT2 QPCTL IFNLR1 THBS2 PAM COL15A1 MANEA COLEC12 MUC16 CA12 PRSS2 VWA2 CRYZ NTRK3 RBM17 NEO1 PKLR SULT2A1 SLIT2 APEX1 GPCPD1 COMT WWOX AIF1L BTN3A3 EGLN1 LGALS8 LCN2 TCEA2 MYO6 CST6 TNFRSF11B NNMT OMD CCL14 NTF3 OGN SEMA5A CDH5 CST1 DTX3L UNC5C GP6 PTPRU GDI2 COLEC10 C6 VASN PYGL ECHS1 CXCL9 PPA2 S100A14 KRT20 OLFM1 HTATIP2 ESM1 PRSS3 ACAA1 FMOD ASPN AS3MT C1R LYVE1 TNFRSF17 ARSA PENK CHL1 ADSS1 IL36R PSG7 LCP1 KYNU PRPSAP2 EBI3 LEFTY2 PLCG2 UGT1A6 STIM1 STARD5 MGP C5 IDI2 PATE4 PDCD5 RPIA ARSB MGAT2 HMG20A PROS1 ARF4 SLITRK5 CD72 UROS COL6A3 NIT2 CRISP2 DEFB4A POR PRMT3 CXCL10 SIRPB1 UXS1 TBCE PKDCC ZG16B IGSF8 TPST2 ADH4 TAX1BP3 SRL MCF2L CXCL1 HEXIM1 NTRK2 NME2 S100A6 APOE NSF
